Paper: PMC9209330 (part 1 of 3)
Gene lists read by software from the paper's tables and supplementary files (Rummagene). Names were converted to human gene symbols, whatever the organism studied; row order is not kept.

Column: 41417_2021_347_MOESM3_ESM.xls-amp_genes_conf_90-7p22_1
Caption: Analysis of somatic CNAs identified recurrent gains in regions of chromosomes 1p21, 7p22, 8q2**4**  Supplemental Table 4
Genes (5): CCZ1B, PMS2, RSPH10B, RSPH10B2, ZNF12

Column: 41417_2021_347_MOESM3_ESM.xls-amp_genes_conf_90-21q22_3
Caption: Analysis of somatic CNAs identified recurrent gains in regions of chromosomes 1p21, 7p22, 8q2**4**  Supplemental Table 4
Genes (14): KRTAP10-1, KRTAP10-10, KRTAP10-11, KRTAP10-2, KRTAP10-3, KRTAP10-4, KRTAP10-5, KRTAP10-6, KRTAP10-7, KRTAP10-8, KRTAP10-9, KRTAP12-3, KRTAP12-4, TSPEAR

Column: 41417_2021_347_MOESM3_ESM.xls-Tabelle1-12q24_33
Caption: Analysis of somatic CNAs identified recurrent gains in regions of chromosomes 1p21, 7p22, 8q2**4**  Supplemental Table 4
Genes (6): ZNF10, ZNF140, ZNF26, ZNF268, ZNF605, ZNF84

Column: 41417_2021_347_MOESM3_ESM.xls-Tabelle1-4q13_3
Caption: Analysis of somatic CNAs identified recurrent gains in regions of chromosomes 1p21, 7p22, 8q2**4**  Supplemental Table 4
Genes (11): CABS1, CSN1S1, CSN2, CSN3, FDCSP, HTN1, HTN3, ODAM, PRR27, STATH, SULT1E1

Column: 41417_2021_347_MOESM2_ESM.xls-indel_C000-2SXE39_somatic_funct-Gene
Caption: In the 14 included EP tumour samples, the analyses identified a total of 15,21**3**  Supplemental Table 3
Genes (49): AGBL1, ALMS1, CACTIN, CHD9, CHMP2A, CSMD3, CTNNA2, DNAH17, ERMAP, FAM193A, FREM3, FYB2, GSPT2, GUCY1A1, HIPK1, KIAA1549L, KIAA1755, KIF2A, KRTAP26-1, MYO1H, NALCN, NAP1L2, NAP1L4, NLGN2, NR4A2, OR52D1, PABPC1, PIEZO1, PPIP5K2, PRRC2A, PTPN3, RERG, RFX6, RNF139, ROPN1, SCML4, SCN8A, SEC62, SNX32, SORCS1, TESK2, TP53, TSHZ2, VPS35L, ZBBX, ZFC3H1, ZNF646, ZNF750, ZSCAN32

Column: 41417_2021_347_MOESM4_ESM.xls-C000-2SXE39-Unnamed_6
Caption: In the 14 included EP tumour samples, the analyses identified a total of 15,**2**  Supplemental Table 2
Genes (398): ABCA1, ABCC8, ACBD3, ACOX1, ADAM23, ADAMTS16, ADAMTS3, ADAMTSL3, ADAT3, ADGRL2, ALDOB, ALG12, ALS2, ALX1, ANK2, ANK3, ANKFN1, ANKRD30B, ANKRD6, ANO2, ANO3, API5, AQP5, AR, ARHGEF40, ARID1B, ARID2, ARL13B, ARL16, ASMT, ASPM, ATAD2B, ATG13, ATP2B1, ATP6V0A2, B4GALNT4, BCAS2, BIRC7, BMP3, BMP4, BPIFB6, BRDT, BRIP1, BTN2A2, C12orf42, C1QTNF4, C6orf132, CACNA1I, CACNB2, CAPN14, CATSPERE, CBS, CCDC74B, CCKBR, CCN4, CCPG1, CD1B, CD22, CDC14B, CDH11, CDH12, CDR2L, CEBPA, CEP89, CFAP46, CFAP61, CFAP65, CFAP73, CHRM2, CLEC14A, CLSTN2, CLUL1, CMKLR1, CNNM3, CNTN3, COL11A1, COL15A1, COL22A1, COL27A1, COL4A2, COL5A2, COL6A1, COL6A3, COL6A5, CPA3, CPXM1, CRB1, CREBBP, CSMD3, DAB2, DACH1, DBX1, DCAF10, DCHS1, DDX24, DDX3X, DESI2, DGKG, DGKI, DHX29, DLL3, DNAH11, DNAJC6, DSCAM, DST, DYNC2I1, DZIP1, EFCC1, EGFLAM, EIF4G1, ELMO1, EMC2, EMC6, ENPP1, ENPP2, EPB41L3, EPGN, EPHA10, EPHA5, EPHA6, EPHA8, EPHB1, ERBB4, ERFE, EVX2, EYS, FAM184A, FAP, FAR1, FAT2, FBXL4, FBXO24, FCRL6, FFAR2, FGF12, FILIP1L, FLG2, FLNC, FMN2, FNIP2, FOXF2, FOXL2NB, FREM1, FREM3, FRY, FRYL, GAP43, GATB, GBP7, GDAP1L1, GDF10, GLIS3, GLT1D1, GML, GOLGA6L2, GOLGA7, GOLM2, GPR39, GPR82, GRAMD1B, GRID1, GRM4, GTF2IRD1, GUCY1A1, HECW1, HHATL, HIPK3, HIRA, HLTF, HMMR, HS6ST3, HSD3B1, HSF5, HSPA1B, HSPA2, HTR1A, IFI16, IFI44L, IMPG1, INO80C, IQGAP3, IRF4, IRS4, ISOC1, ITGA8, ITGAM, ITGB8, ITIH5, KCNH2, KDM5A, KIF21B, KNDC1, L3MBTL3, LACC1, LCE2D, LEF1, LILRA6, LILRB1, LINGO2, LRRC4C, LYPD4, MACF1, MAEL, MAGEA12, MARS2, MDGA2, MEFV, MEGF6, METTL14, MGAM, MICAL3, MIEF2, MIS18BP1, MRC2, MROH2B, MTCL1, MTFR1, MUC19, MUC4, MXRA8, MYCN, MYH1, MYH8, MYO15A, MYO18A, MYO3A, MYT1L, NALF2, NAV3, NEB, NEK1, NF1, NLRP3, NLRP5, NPAP1, NPHP4, NR1H4, NRG3, NUS1, NYAP2, OBSCN, ONECUT1, OR10G8, OR11A1, OR13C5, OR1E2, OR2AJ1, OR2J2, OR2L5, OR2T8, OR4A5, OR4D10, OR4D6, OR4M1, OR4M2, OR4N5, OR52N1, OR56A4, OR5AS1, OR5D18, OR5H15, OR8B3, OR8H3, OR8J3, OTOL1, OXNAD1, PAFAH1B3, PAPPA2, PARD3B, PARD6B, PCDH10, PCDHGA12, PCLO, PDE11A, PDE8B, PDGFD, PDZD8, PDZRN3, PHACTR3, PIEZO1, PKD1L1, PKHD1L1, PKLR, PLCB4, PLCH1, PLEKHO2, PLPPR5, PMS1, PODN, POSTN, POU4F2, PPARGC1B, PPIP5K2, PRB3, PRPF40A, PRR30, PTPRB, PTPRC, RAD50, RAMP3, RASAL1, RCC1, RGS5, RIPOR2, ROS1, RPL8, SACS, SAMD9L, SEC24C, SELE, SEMA3C, SETD5, SGO2, SHANK1, SI, SIPA1L1, SKIC3, SLC12A2, SLC12A3, SLC18A2, SLC24A4, SLC2A13, SLC67A2, SLC6A3, SLC8A3, SLC9C1, SLCO1B1, SLCO2A1, SLIT2, SLITRK2, SLITRK3, SLTM, SMARCC2, SNX20, SOD2, SPACA3, SPATA31A6, SPDL1, SPEG, SPICE1, SPRR4, ST8SIA3, STAM, SUPT3H, SYNE1, TACR3, TAX1BP1, TBC1D2B, TBXT, TDRD12, TDRD15, TEDDM1, TGFB2, TGFBR1, TGFBRAP1, THSD7A, TMC3, TMEM145, TMEM209, TMIGD2, TNXB, TP53, TRAPPC12, TRDN, TREML2, TSPAN19, TTN, TYW1B, UBQLN1, UGT1A1, UGT1A10, UNC5D, USH2A, USP42, USP44, USP9X, USPL1, VPREB1, VWDE, WDR1, WDR17, XKR4, ZAR1, ZCCHC14, ZFHX4, ZFPM2, ZIC4, ZMYM4, ZNF300, ZNF423, ZNF493, ZNF729, ZNF783, ZNF835, ZNF841, ZNF98, ZNFX1, ZRANB2

Column: 41417_2021_347_MOESM4_ESM.xls-C000-6KNGDL-Gene
Caption: In the 14 included EP tumour samples, the analyses identified a total of 15,**2**  Supplemental Table 2
Genes (1205): A2ML1, AARS2, AASS, ABCA13, ABCB4, ABCB7, ABCC1, ABCC2, ABHD13, ABHD8, ABI3BP, ABLIM1, ACAA2, ACAN, ACOT11, ACSS3, ACTL7B, ACTR8, ACVR1, ADAD1, ADAM23, ADAM32, ADAMTS10, ADAMTS15, ADAMTS16, ADAMTS17, ADAMTS20, ADAMTS5, ADAMTS8, ADAR, ADCY1, ADCY10, ADCY5, ADCY6, ADD3, ADGRA1, ADGRB1, ADGRB2, ADGRF5, ADGRG4, ADGRV1, ADIPOR1, AFTPH, AGFG1, AGFG2, AJAP1, AJUBA, AK5, AKAP6, AKAP7, AKNAD1, ALDH8A1, ALDOB, ALG6, ALMS1, ALOX5, ALPK2, AMBN, AMER3, ANK2, ANKRD10, ANKRD18B, ANKRD24, ANKRD26, ANKRD30A, ANKRD65, ANKS1B, ANP32A, ANXA13, AOAH, AP3D1, AP4B1, APLP2, APOB, APOBEC3G, ARAP1, ARHGAP10, ARHGAP17, ARHGEF28, ARID1A, ARID1B, ARID2, ARID4A, ARL2, ARL5C, ARMCX2, ARMCX4, ARMH1, ARPP21, ASB18, ASH1L, ASS1, ASTN1, ASTN2, ASXL3, ATG12, ATG13, ATP2B2, ATP8A2, ATXN10, AVPR1B, AWAT1, AWAT2, AXIN1, AXL, B3GNT7, BCAT2, BCORL1, BEND2, BEND5, BIRC2, BIRC3, BIRC6, BLK, BLMH, BLTP3A, BMAL2, BMP10, BMP2, BNC2, BPTF, BRD3, BRINP1, BRINP3, BRIX1, BRWD1, BTBD19, BTBD8, BTG3, BTN1A1, C14orf39, C16orf54, C16orf89, C1orf226, C2orf78, C2orf81, C6orf132, C8B, C8orf34, C9, C9orf152, CA12, CABP1, CABP4, CACNA1C, CACNA1I, CACNA1S, CACNA2D4, CAD, CAGE1, CALB2, CALHM1, CAMSAP2, CAPN2, CAPRIN1, CAPRIN2, CASP12, CATSPERT, CAVIN4, CBLB, CCDC102B, CCDC136, CCDC180, CCDC27, CCDC80, CCDC9, CCIN, CCKBR, CCNT1, CD163, CD163L1, CD200, CD22, CD5L, CD6, CDC42BPA, CDC42EP5, CDH2, CDH20, CDH22, CDH23, CDH5, CDH6, CDH7, CDK14, CDK20, CDK6, CDKL5, CELF5, CENPI, CEP112, CER1, CFAP20DC, CFAP299, CFAP46, CFAP47, CFAP57, CFAP65, CFHR4, CFHR5, CHD2, CHKA, CHM, CHN1, CHRNA6, CILK1, CKAP5, CLCA4, CLCN4, CLEC17A, CLEC1A, CLEC6A, CLIC2, CLIP3, CLSPN, CLSTN2, CMIP, CNNM1, CNPPD1, CNTNAP2, COL11A1, COL17A1, COL19A1, COL1A2, COL24A1, COL4A1, COL4A3, COL4A4, COL5A1, COL5A2, COL6A2, COL6A6, COL9A2, COLGALT2, COPS2, COPS7A, COX6C, CPAMD8, CPLANE1, CPT1B, CRACD, CREB5, CREBBP, CRNN, CRP, CRTAC1, CRTC2, CRX, CRY2, CSMD1, CSMD3, CSNK1D, CTBP1, CTCF, CTDP1, CTNNA3, CTR9, CTSD, CUBN, CUL5, CUL9, CUX2, CX3CR1, CXCL2, CYB561D1, CYB5R2, CYP26A1, CYP27B1, CYP2W1, DAB1, DCAF12L1, DCAF8, DCC, DCHS2, DCLK2, DDHD1, DDIT4L, DDX19A, DDX31, DDX53, DECR2, DENND2A, DENND2C, DEPDC5, DERL3, DHDH, DHX16, DHX9, DIP2B, DLG2, DLG5, DMD, DMKN, DMRT2, DMXL2, DNAAF1, DNAH1, DNAH10, DNAH12, DNAH17, DNAH5, DNAH6, DNAH7, DNAJB13, DNAJC6, DNTT, DOCK10, DOCK5, DOK1, DPPA2, DPPA3, DPPA4, DPYSL5, DRC11, DRC7, DRD4, DST, DXO, DYNC1LI1, DYRK4, DYSF, ECPAS, ECT2, EEF2K, EFEMP1, EFNB1, EFR3B, EFS, EHBP1, EHMT2, EIF5B, ELF1, EMID1, ENAM, ENPEP, ENPP3, ENPP5, ENTPD7, EP300, EPB41L2, EPHA7, EPHB1, EPOR, ERBB3, ERBB4, ERCC6L2, ERICH3, ERO1B, ERV3-1, ERVFRD-1, ESPNL, ETS1, EXOC5, F12, F13A1, F8, FABP1, FAM107B, FAM111B, FAM149B1, FAM217B, FAM219A, FAM220A, FAM47C, FANCM, FARP2, FAT1, FAT3, FAT4, FBN1, FBXL13, FBXL7, FBXO41, FCHO2, FCRL1, FDXACB1, FER1L6, FERD3L, FGFR2, FHL1, FLG, FLG2, FLI1, FLNA, FLNC, FMN2, FMNL3, FN1, FNBP1L, FNIP1, FOCAD, FOXN3, FOXP2, FPR3, FRAS1, FREM1, FREM2, FRMPD1, FSIP2, FUS, FUT1, FUT9, FYB1, FZD8, G3BP1, GAB4, GABRA2, GALNS, GALNT15, GALNT7, GALNTL6, GARIN1B, GDF10, GHR, GIMAP8, GLI2, GLIPR1L1, GLRA3, GLUD2, GNAQ, GOLGA6L2, GOT1L1, GP6, GPAA1, GPAT2, GPM6A, GPR37L1, GPR85, GPRASP1, GPRC5D, GPRIN1, GRAMD1A, GREB1, GREB1L, GRIN2B, GRIN3B, GRK5, GRXCR1, GSG1L, GUCY2F, GXYLT2, HCFC1, HCN4, HCRTR2, HDAC7, HDAC9, HEATR3, HEATR5B, HECTD1, HECW2, HEPH, HERC1, HFM1, HHIPL1, HIF3A, HIVEP3, HMCN1, HMGB2, HNF1B, HNF4G, HOXA3, HOXD12, HPS4, HPS5, HR, HRG, HS1BP3, HSD17B3, HTR3A, HTR3C, HTT, HUWE1, HYAL4, ICAM5, IDS, IFI44L, IFNA8, IFT140, IGDCC4, IGF2, IGSF10, IGSF11, IGSF21, IGSF8, IL15RA, IL18R1, IL1RAPL2, IL21R, IL36B, INHBE, INPP5E, INSL4, INTS10, INTS6L, IQCJ-SCHIP1, IQUB, IRAK2, IRX5, ISX, ITGA11, ITGA8, ITGA9, ITGAL, ITGAM, ITGB3, ITGBL1, ITLN1, ITPR1, ITPR2, ITPRID1, ITSN1, IVL, IZUMO3, JAG1, JAKMIP3, JAM2, JMJD8, JPH1, JPH4, KANK2, KAT8, KCNA5, KCNAB2, KCNF1, KCNG4, KCNH7, KCNIP1, KCNJ10, KCNK4, KCNS2, KCNT2, KCNU1, KCTD2, KDELR1, KDM1A, KDM3A, KDM5A, KHDRBS3, KIAA0319, KIAA0319L, KIAA0930, KIAA1549L, KIF12, KIF13A, KIF18B, KIF26A, KIF26B, KIF5A, KIF6, KIR2DL4, KLB, KLHL1, KLHL13, KLHL34, KLK10, KLKB1, KLRG2, KMT2C, KMT2D, KRT5, KRT7, KRT71, KRT81, KRTAP10-5, KRTAP12-1, KRTAP6-3, KTN1, L1CAM, LAIR1, LAIR2, LAMA3, LAMA5, LAMB2, LAPTM4B, LCA5, LCE1A, LCT, LEMD2, LGALS12, LHX8, LILRA1, LILRA2, LILRA3, LILRB4, LIM2, LIMCH1, LIN7C, LINGO2, LMBRD1, LPA, LPIN2, LPP, LRCH3, LRFN2, LRP1B, LRP5, LRP6, LRRC34, LRRC7, LRRC9, LRRFIP2, LRRIQ1, LRRIQ3, LRRK2, LRRTM1, LSS, LTK, MACF1, MAGEA11, MAGEB4, MAGEC2, MAGI1, MAN2A1, MAN2C1, MAP1S, MAP3K2, MARCHF1, MAST2, MATN2, MBD6, MBOAT4, MBOAT7, MCM3AP, MCM5, MCTP1, MCU, MCUB, MDGA2, MEGF8, MEI1, MEPE, MERTK, MET, METRN, MGMT, MICAL3, MINAR1, MINK1, MISP, MKI67, MMP26, MN1, MOB1B, MORN5, MPHOSPH9, MRGBP, MRPL23, MRPS5, MS4A14, MS4A7, MSMP, MTMR1, MTSS2, MUC16, MUC19, MUC2, MUC20, MUC4, MUC5B, MUC7, MUSK, MYBBP1A, MYCBP2, MYH3, MYH6, MYL3, MYLK3, MYLK4, MYO16, MYO18B, MZT2B, N4BP2, NACA, NACAD, NAP1L4, NAP1L5, NCBP3, NCKAP1, NCOA6, NCOR1, NCR2, NCR3, NDST3, NDUFA3, NDUFA7, NEB, NEBL, NEK10, NEK11, NETO1, NFATC3, NFKB2, NID2, NISCH, NKD2, NLGN1, NLGN3, NLRP7, NLRP9, NNMT, NOL4L, NOS1, NOTCH2, NOX1, NPAP1, NPHP3, NPIPB5, NPR1, NPR2, NR3C2, NRAP, NRG1, NRN1, NRXN1, NRXN2, NRXN3, NTRK2, NUDT7, NUGGC, NUP214, NUP35, NWD1, OGG1, OLFML2A, OPRM1, OR10W1, OR11H4, OR2F2, OR2G2, OR2H1, OR2L5, OR2T1, OR2Z1, OR4D5, OR4K5, OR4N2, OR51B5, OR51T1, OR52N1, OR56A3, OR5D14, OR5D18, OR5H1, OR6P1, OR6V1, OR7A10, OR9G4, OSBPL5, OSCAR, OVCH1, P2RX6, P4HA2, PABIR3, PABPC1, PACS1, PAEP, PALLD, PALM, PAN3, PANX2, PAOX, PAPPA, PAPPA2, PARD3B, PBLD, PCDH8, PCDHA12, PCDHB11, PCDHB5, PCDHB7, PCDHGA9, PCLO, PCNX1, PCNX2, PCNX4, PCSK2, PCSK5, PCYOX1, PDE10A, PDE5A, PDGFD, PDGFRA, PDHA1, PDZD2, PEG3, PGAP6, PGBD1, PGRMC2, PHACTR3, PHKB, PHLPP1, PHRF1, PIGA, PIK3CG, PIP5K1C, PITPNM2, PKD1L1, PKDREJ, PKHD1, PKIG, PLA2G15, PLA2G4F, PLCE1, PLCL2, PLEKHG4, PLEKHG4B, PLK1, PLPPR4, PLSCR4, PLXNA1, PLXNA3, PLXNA4, PLXNB2, PLXNB3, PLXNC1, PNMA3, PNPLA8, POFUT3, POGLUT2, POLR2A, POSTN, POU2F2, POU6F2, PPFIBP1, PPP6R2, PRAM1, PRB1, PRB2, PRB3, PRB4, PRDM10, PRDM15, PRDM16, PRDM9, PREP, PREX1, PRKAG3, PRKDC, PROM1, PRRC2A, PRSS36, PRSS56, PRUNE2, PRX, PSG6, PSMD8, PSMF1, PTCRA, PTPRD, PTPRG, PTPRU, PTX3, PWP2, PZP, RAB11FIP1, RAB3IP, RAET1E, RAI14, RALGPS2, RANBP3, RASSF8, RAX, RBBP5, RBBP7, RBM12B, RBMXL2, RBP3, RCC2, REG1A, RELB, RELN, RESP18, RFX4, RGL1, RHOH, RHOXF2, RIOK3, RIPOR1, RNF216, ROBO2, ROBO3, ROBO4, ROCK1, ROPN1, RORC, ROS1, RP2, RPH3A, RPN1, RPRD1A, RRBP1, RSPH1, RSPO3, RSRC1, RSU1, RTL1, RTL9, RUBCN, RUSF1, RXFP1, SAA2, SAMD9L, SAXO1, SCN1A, SCN3A, SCN4A, SCN5A, SCN8A, SCN9A, SCNN1G, SCYL2, SDSL, SEC24C, SEC31A, SEMA4G, SEMA7A, SEMG1, SEMG2, SERINC2, SERPINA4, SERPINA6, SFRP1, SFRP4, SFTPB, SGCG, SGCZ, SGPL1, SH2B3, SHANK3, SHE, SHLD1, SI, SIGLEC5, SIGLEC7, SIK2, SIK3, SIM2, SIX4, SLAMF9, SLC10A4, SLC15A3, SLC15A5, SLC16A12, SLC17A3, SLC17A6, SLC18A2, SLC1A2, SLC22A8, SLC22A9, SLC24A4, SLC25A53, SLC28A3, SLC2A4RG, SLC35F4, SLC38A10, SLC39A5, SLC44A2, SLC45A2, SLC4A10, SLC4A3, SLC4A7, SLC5A8, SLC6A12, SLC8A2, SLC9A4, SLCO4C1, SLIT1, SLITRK3, SLTM, SMARCD1, SMC1A, SNAI2, SNAP23, SNX19, SNX25, SORCS1, SORL1, SOX10, SOX18, SOX6, SPAG17, SPARCL1, SPATA19, SPATA31D1, SPATA4, SPEF2, SPINK2, SPMIP9, SPOCK3, SPTBN1, SPTBN4, SPTBN5, SRSF12, SSBP3, SSTR3, ST18, STAB1, STAB2, STAT5A, STIM1, STK11, SULT2B1, SYF2, SYNC, SYNCRIP, SYNE1, SYNPO2, SYNRG, SYPL2, SYT10, SYT13, SYT4, SYT6, SYT9, SYTL5, TAF1, TAF1A, TANC1, TAOK2, TAS2R1, TBC1D1, TBC1D2, TBC1D21, TBC1D25, TBC1D8B, TBXA2R, TCF25, TCHHL1, TDRD10, TECR, TECTA, TENM1, TENM3, TESPA1, TEX15, TFB2M, TFCP2, TG, THADA, THEMIS, THSD4, THSD7A, THSD7B, TIAM1, TIPE1, TLE6, TLR4, TMCC1, TMEM108, TMEM119, TMEM132B, TMEM132C, TMEM156, TMEM176B, TMEM178B, TMEM184B, TMEM196, TMEM205, TMEM215, TMEM267, TMEM68, TMEM74, TMPRSS11E, TNFSF15, TNKS, TNNC1, TNRC18, TNRC6A, TNS1, TNS3, TNXB, TOGARAM2, TOP6BL, TOX2, TP73, TPD52, TPH1, TPH2, TPRX2, TRAK2, TRAPPC12, TRAPPC8, TRIM58, TRIM67, TROAP, TRPA1, TRPC3, TRPM3, TRPM5, TRPM6, TRPM8, TRPS1, TSC1, TSPAN11, TTC17, TTC23, TTC28, TTC3, TTF1, TTI2, TTLL3, TTLL8, TTN, TTPA, TXNDC2, UBASH3B, UBE2F, UBFD1, UBQLNL, UBR3, UCP3, UGGT1, UGT1A1, UGT3A2, UGT8, ULBP3, ULK4, UNC13A, UNC5C, UNC79, UNC80, UNKL, USH1C, USH2A, USP13, USP35, USP43, USPL1, UTRN, VAT1L, VAX1, VIT, VKORC1L1, VPS11, VSIG2, VWA5B1, VWA8, VWC2L, WASF3, WDFY3, WDR5, WDR64, WDR81, WFDC12, WNK3, WRNIP1, WWC2, XIAP, XIRP1, XIRP2, ZAN, ZBED5, ZBTB26, ZBTB7B, ZDHHC8, ZFC3H1, ZFHX4, ZFP28, ZFP64, ZIM3, ZKSCAN3, ZNF100, ZNF101, ZNF141, ZNF160, ZNF189, ZNF212, ZNF225, ZNF233, ZNF280A, ZNF30, ZNF347, ZNF354C, ZNF416, ZNF423, ZNF429, ZNF443, ZNF445, ZNF469, ZNF500, ZNF506, ZNF543, ZNF559, ZNF568, ZNF569, ZNF613, ZNF638, ZNF648, ZNF649, ZNF668, ZNF675, ZNF677, ZNF704, ZNF729, ZNF768, ZNF831, ZNF839, ZNF98, ZNF99, ZNRF3, ZRANB2, ZRSR2, ZSCAN18, ZSCAN2, ZYX

Column: 41417_2021_347_MOESM4_ESM.xls-C000-648QQH-Gene
Caption: In the 14 included EP tumour samples, the analyses identified a total of 15,**2**  Supplemental Table 2
Genes (59): ABCA5, ABI3, ACVR1C, ADGRF1, ADGRV1, AGRN, AHRR, ARSG, ASH1L, ATXN7, AXIN1, BRF1, CD28, CEP83, CHORDC1, DHTKD1, ERCC3, FCRL1, FFAR1, GGN, GRHL2, GRM5, GRN, ITGB1BP2, LMO7, LRP4, LRRC4C, MAP3K7, MAST2, MAST3, MGAT4C, MTMR7, MUC16, MUC19, OGFOD3, OR52E6, PCDH9, PCDHGA1, PCP2, PLCL1, PSPH, RAB3GAP1, RNF128, RYR2, SIM2, SIPA1L3, SLC12A8, SLC26A5, SNX16, SPEN, SPZ1, SYN1, TDG, TDRD15, THAP9, THEMIS2, TMPRSS11D, USP14, ZNF44

Column: 41417_2021_347_MOESM4_ESM.xls-C000-AX1WLG-Gene
Caption: In the 14 included EP tumour samples, the analyses identified a total of 15,**2**  Supplemental Table 2
Genes (9): CSMD3, IQUB, LTB4R2, MUCL3, NEB, SLC17A3, STK33, TYK2, ZSWIM2

Column: 41417_2021_347_MOESM4_ESM.xls-C000-CFLP5N-Gene
Caption: In the 14 included EP tumour samples, the analyses identified a total of 15,**2**  Supplemental Table 2
Genes (555): AAK1, ABCC12, ADAM20, ADAMTS10, ADAMTS20, ADAMTS4, ADORA1, AFM, AGO3, AGRN, AIRIM, AJAP1, AKAP6, AKR1E2, ALKBH4, ALKBH7, ANK2, ANKLE2, ANKRD31, ANKS4B, ANXA11, APOBR, APOLD1, ARHGAP29, ARHGAP32, ARHGEF17, ARID1A, ATN1, ATP23, ATP6V0A4, ATP8B2, ATXN7, ATXN7L1, AVP, B4GALNT3, BAZ2A, BCL6B, BCOR, BOD1L1, BOP1, BRPF3, BRSK1, BSN, C1orf50, C20orf141, C3, C6orf52, C8orf58, CAD, CADPS, CAMK4, CARMIL2, CC2D2A, CCDC54, CCER1, CCNDBP1, CCNJL, CCNL2, CD3G, CD81, CDH24, CDH4, CDKN1B, CECR2, CENPK, CEP128, CEP350, CFAP46, CHI3L1, CHID1, CHMP1A, CHRNA6, CLYBL, CMYA5, CNST, CNTNAP4, CNTNAP5, COL1A1, COL25A1, COL27A1, COL4A1, COL4A2, COL4A6, COL5A3, COL7A1, COQ2, CPN1, CRYGN, CSF3R, CTAGE1, CTCF, CUBN, CUL4A, CUL7, CWH43, CYP26B1, DCAF11, DCHS1, DDB1, DDX10, DDX42, DENND4B, DEPDC1B, DGCR8, DGKA, DHX16, DHX58, DIAPH3, DIP2A, DISP1, DLC1, DLG2, DLGAP2, DNAH17, DNAH3, DNAH9, DNAI2, DNAJA1, DNAJB5, DOCK2, DOCK9, DPH3, DSG3, DST, EDEM1, EFCAB5, EFHC2, EGF, EHD2, EHD3, EIF2AK1, EIF4ENIF1, ELFN1, EMILIN2, ENC1, EPPK1, ERAL1, ERCC2, ERN2, EXOC4, FAAP100, FAM135A, FAM186A, FAM217A, FAM234B, FAT1, FAT2, FBF1, FBXW7, FGFR3, FH, FHIP1A, FKBP3, FLNC, FLRT2, FMNL3, FOXN1, FSIP2, FXR2, FZD8, GADD45G, GDF3, GFOD2, GHDC, GLUD1, GMIP, GOLGA4, GPER1, GPR156, GPR26, GPR84, GRIA3, GRIK5, GRK3, GSE1, HAND1, HBE1, HECTD1, HECTD4, HELQ, HEY2, HGD, HGSNAT, HKDC1, HLA-DQB1, HSPG2, HUWE1, IARS1, ICAM4, ICOSLG, IGFN1, IGSF10, IKBKE, IL1RAP, IMPA1, INO80D, INPP4B, INTS13, IQGAP3, IRX5, IRX6, ISM2, ITGB7, ITPR3, KANK2, KANSL1, KATNB1, KBTBD2, KCNA2, KCNJ10, KCNK12, KCNK7, KIAA1549, KIF13A, KIF20B, KIF26A, KIF7, KLF12, KLHL21, KMT2A, KMT2D, KMT2E, KRT25, KRT79, KRT82, KRT84, LAMA2, LAMA3, LAMC2, LATS2, LETM1, LOXHD1, LRFN5, LRGUK, LRIG3, LRIT1, LRP4, LRP5, LRRC30, LRRC53, LRSAM1, LYL1, MAGEB2, MAGEB4, MALRD1, MAN1A2, MAP3K20, MAP3K9, MAP4, MAPK7, MAPK8IP2, MARK3, MBL2, MCF2L2, ME2, MED15, MICAL2, MICAL3, MKI67, MMP11, MMP24, MOSPD2, MOV10L1, MPND, MS4A7, MSMP, MTCH1, MTFR1L, MTTP, MUC19, MUC22, MVK, MYH11, MYH7, MYO3A, MYO7A, MYO7B, NAA25, NAV3, NBEA, NCAN, NCOR1, NDUFS7, NEO1, NET1, NF1, NFAT5, NFIX, NFKBID, NFYC, NLRC3, NLRC5, NLRP4, NPEPPS, NPR2, NRAP, NSFL1C, NT5DC4, NUAK1, NUBP2, NUDT13, NUP133, NUP205, NXF1, OBSCN, ONECUT2, OR10K1, OR14K1, OR52N2, OR52N4, OR8I2, OSBPL10, OSBPL1A, OSBPL9, OVCA2, OXA1L, P3H1, PBXIP1, PCDH10, PCDHAC2, PCDHGA9, PCDHGB1, PCDHGB2, PCED1A, PDK2, PDXK, PEG10, PEX26, PFKM, PGD, PHB2, PHF13, PHF7, PHRF1, PLA2G2E, PLCG1, PLIN3, PNPLA1, PNPT1, PODXL2, POFUT1, POLR1C, POLR2H, POTEF, PPL, PPM1M, PPP1R18, PPP1R8, PPP1R9A, PPP2CA, PPRC1, PRAMEF12, PRDM1, PREPL, PRPF6, PRUNE2, PRX, PRXL2A, PSTPIP1, PTPRB, PUF60, PYGB, PZP, RABEPK, RABGAP1L, RAD51AP2, RAD51B, RAD52, RANBP2, RASL12, RBM15, RESF1, RGCC, RGS22, RHBDD2, RHOT1, RILPL2, RIPOR3, RMC1, RMP64, RNASEH2B, RNF20, RP1, RPRD2, RPTN, RRBP1, RSRC2, RUFY1, RYR1, S1PR4, SACK1C, SCN1A, SCN4A, SCUBE3, SENP5, SERINC2, SETX, SF3A1, SF3B1, SGSM3, SH2D3A, SHANK1, SHOX, SIGLEC7, SIGLEC8, SIPA1L3, SIRT2, SIX5, SKA3, SLC15A1, SLC1A5, SLC25A22, SLC29A1, SLC2A2, SLC35B2, SLC61A1, SLC71A1, SLIT2, SMAD5, SMPD3, SOFU1, SON, SOX6, SPATA18, SPATA31H1, SPHK2, SPIDR, SRBD1, SS18L1, SSRP1, ST6GALNAC4, ST7, STARD8, STRBP, STX2, SUCO, SUPT6H, SVEP1, SYDE1, SYNM, SYT4, TADA3, TAF3, TANK, TAS1R1, TBL1Y, TCF20, TCHH, TEAD1, TELO2, TENT5A, TET2, TET3, TEX38, TEX55, TFF2, TGM2, THAP6, THSD4, THSD7B, TJP1, TLE4, TM6SF2, TMEM108, TMEM208, TMPRSS15, TMPRSS6, TNKS2, TNXB, TOP1MT, TP53, TRAK1, TRAPPC12, TRDMT1, TRIB3, TRIO, TRMT9B, TRPM4, TRRAP, TSEN34, TSLIG3C, TSPEAR, TSPYL1, TTC13, TTC16, TTC8, TTI1, TTLL12, TTN, TTYH2, TUBB4A, TUFM, TXLNB, UBE2O, UBE2Q2, UBQLNL, UBR4, UCN3, UGGT1, UNKL, UPP1, UQCC4, USO1, USP19, UTP20, VKORC1L1, VNN1, VPS13D, VPS41, VSIG10L, VTI1B, VWA8, WDR87, WDR89, WNK4, XPC, ZBP1, ZBTB1, ZBTB16, ZEB2, ZFPL1, ZFYVE19, ZFYVE9, ZKSCAN5, ZMYM3, ZNF101, ZNF174, ZNF175, ZNF205, ZNF217, ZNF22, ZNF224, ZNF225, ZNF263, ZNF287, ZNF358, ZNF41, ZNF439, ZNF442, ZNF469, ZNF501, ZNF517, ZNF521, ZNF546, ZNF557, ZNF607, ZNF668, ZNF696, ZNF749, ZNF790, ZRANB3, ZSCAN20, ZSCAN31, ZSWIM8, ZYG11A

Column: 41417_2021_347_MOESM4_ESM.xls-C000-ESMKCH-Gene
Caption: In the 14 included EP tumour samples, the analyses identified a total of 15,**2**  Supplemental Table 2
Genes (824): A4GNT, ABCA12, ABCA13, ABCA2, ABCA3, ABCA5, ABCB1, ABCB9, ABCC9, ABCF1, ABHD3, ACP6, ACTL7A, ADAMTS12, ADAMTS15, ADAR, ADGRA2, ADGRE1, ADGRF3, ADGRG7, ADGRV1, ADNP2, ADSS1, AFF4, AFG2B, AGTPBP1, AHNAK2, AK7, AKAP10, AKT1S1, ALDH1L2, ALG13, ALG3, ALOX12, ANGPTL2, ANKDD1A, ANKEF1, ANKRD29, ANXA6, AP1M1, APOBR, APP, AQP3, ARAF, ARHGAP39, ARHGEF1, ARHGEF17, ARHGEF37, ARHGEF38, ARHGEF5, ARMC5, ARMCX3, ARMCX4, ARRB2, ARSG, ASAP3, ASIC1, ASPM, ASRGL1, ASTN1, ATG4C, ATN1, ATOH1, ATP10B, ATP1A3, ATP2B4, ATP5MJ, ATP6AP1, ATP7A, ATR, AWAT1, B4GALNT1, BAIAP2, BCAM, BCAR1, BCL11B, BCL2L12, BFSP1, BHLHE40, BICC1, BICD1, BMPER, BOD1L1, BPIFA1, BRD8, BRME1, BRSK1, BSG, BTN2A1, BTNL2, BUB1, C1orf159, C5, CA11, CA5B, CACNA1B, CACNA1E, CACNA1I, CACNA1S, CACNA2D2, CACNG6, CAMKK2, CAMSAP1, CAMSAP3, CAND2, CATSPERG, CBLL2, CCDC141, CCDC180, CCDC185, CCDC22, CCDC51, CCHCR1, CCN5, CD163L1, CDAN1, CDH15, CDH23, CDK12, CDK17, CDK5RAP2, CEACAM8, CECR2, CELSR3, CEP164, CEP290, CEP350, CEP97, CERCAM, CFAP100, CFAP210, CFAP65, CFHR5, CFTR, CHCHD6, CHD7, CHERP, CHIT1, CILP, CLCA1, CLCN2, CLN6, CMTR2, CMYA5, CNTNAP4, COL11A1, COL11A2, COL13A1, COL1A2, COL22A1, COL4A2, COL4A4, COL4A5, COL5A3, COQ8B, CPA1, CPO, CRB1, CREBBP, CRNN, CRYBG2, CSF1R, CSMD1, CSMD2, CSPG4, CTDP1, CTIF, CTNNAL1, CUL7, CUX2, CX3CL1, CXCL12, CXCR5, CYB5R5, CYP26C1, CYP2A6, CYP2C19, DAGLA, DAP, DCAF12L1, DCBLD2, DCHS1, DCP1B, DDI1, DENND6B, DGKD, DIDO1, DIP2A, DISP2, DLEC1, DLG1, DLL4, DNAH10, DNAH5, DOCK2, DOCK7, DOCK8, DOK5, DONSON, DPF1, DPP8, DPT, DSG2, DTX3L, DUOX2, DUSP8, DVL1, DYNC1H1, DZANK1, EBNA1BP2, ECE1, ECI2, EDC4, EEFSEC, EFNB1, EHD3, EHMT2, EIF2AK3, EIF4G1, EIF4G3, ELF4, ELF5, EML5, EMSY, EP300, EP400, EPB41L4B, EPCAM, EPG5, EPHB4, ESPL1, ESRRB, ESRRG, EVL, EVPL, EXOC3L2, EYA4, FABP1, FAM124A, FAM171A1, FAM171A2, FAM186A, FAM217A, FAM53A, FAM78A, FANCC, FAT2, FBLN7, FBN3, FBRS, FBXL19, FBXO21, FBXO38, FCSK, FGF3, FGF8, FHDC1, FLG2, FLT1, FMOD, FNDC11, FOCAD, FOSL2, FREM1, FREM2, FRK, FRMPD4, FRS3, FSHB, FTMT, FUT8, G3BP2, GABRA1, GABRB2, GABRB3, GALNT9, GAREM2, GCN1, GCNT4, GET3, GID4, GIN1, GK2, GLB1L, GMIP, GNPNAT1, GOLGB1, GOLIM4, GOLT1A, GP1BB, GPAM, GPATCH8, GPR132, GPR148, GPR158, GPR171, GPRC5C, GPRC6A, GREB1, GRM3, GRM4, GTF3C1, HAL, HAUS2, HCFC1, HEATR1, HECW2, HEMGN, HGFAC, HHIPL2, HHLA1, HIPK4, HLA-DQA1, HLA-DRB5, HMCN1, HNF1A, HNRNPA0, HPS3, HPSE2, HS3ST3A1, HSPA5, HSPG2, HTR1E, HTR3D, HUWE1, IFIT1B, IFNLR1, IFT140, IGFN1, IGSF10, IGSF23, IKZF1, IL12RB1, IL12RB2, IL17RE, IL1RAP, ILF3, INSL3, INTS1, INTU, IQCN, IRF2BPL, ITGB2, ITIH2, ITIH5, ITPK1, ITPR2, ITSN1, KANK2, KCNF1, KCNH1, KCNJ6, KCNN4, KCNQ2, KCNS3, KCTD16, KCTD21, KDM8, KIAA1958, KIF17, KIF2C, KIF6, KIRREL3, KLF10, KLHDC7A, KLHDC7B, KLHL26, KLHL34, KMT2D, KPLCE, KRABD4, KRT20, L1CAM, LAMB1, LAMC1, LATS1, LATS2, LCE3D, LCT, LDB1, LDOC1, LEKR1, LIG1, LILRA4, LINGO1, LMTK1, LMTK3, LRCH2, LRP1B, LRP8, LRRC23, LRRC26, LRRC49, LRRC61, LRTM2, LRTOMT, LTBP3, LVRN, LYN, LYRM4, MAGEB6, MAGEL2, MAMLD1, MAN1A2, MAN2A2, MAP1B, MAP4, MAP7D2, MARCO, MBNL3, MCEMP1, MCM3AP, MCOLN1, MCRIP1, MED12L, MED16, MFN1, MGAM, MGAT5B, MICAL2, MICALL2, MINAR1, MMP16, MMP20, MNMIP1, MRI1, MRPL33, MRPL38, MS4A18, MSH3, MSH4, MTCL1, MUC12, MUC16, MUC17, MUC19, MUC5B, MXRA5, MYH4, MYLK, MYO15A, MYO1A, MYO1B, MYO1C, MYO5C, MYO9B, MYRFL, NAA11, NAGLU, NAGS, NALCN, NCKAP1L, NCOA2, NCOA7, NCS1, NEDD4, NEFM, NEK1, NEK6, NELL2, NES, NEURL4, NFIX, NFRKB, NGEF, NGFR, NHSL2, NIBAN3, NIM1K, NIPAL4, NLRP6, NME5, NOBOX, NOC2L, NOP53, NOTCH1, NOTCH2, NOTCH4, NPAS4, NRXN3, NSG2, NSUN2, NT5DC4, NTN1, NUB1, NUCB1, NUMB, NXN, NYNRIN, OBP2B, OGT, OLFM2, OLFML2B, OPRD1, OPTC, OR10D3, OR11L1, OR4C16, OR6C70, OR6K6, OSGIN1, OTOG, OTOL1, PAFAH2, PAK4, PAPLN, PAPPA2, PAX3, PCARE, PCDH12, PCDH15, PCDH19, PCDHA13, PCDHA5, PCDHB12, PCDHB3, PCDHGA7, PCDHGB2, PCDHGB7, PCDHGC5, PCM1, PCNX1, PDE4A, PDIA2, PDYN, PDZD2, PDZD4, PDZRN4, PEG3, PFKP, PHF21B, PHF3, PHKA1, PHKB, PIEZO2, PIK3CA, PILRA, PIR, PKDREJ, PKLR, PLCD3, PLCD4, PLEC, PLEKHG4B, PLIN2, PLK1, PLXNB3, PLXND1, PNMA1, POLD1, POLQ, POLRMT, POU2F2, POU3F4, POU6F2, PPFIA3, PPFIBP2, PPM1E, PPM1G, PPP1R26, PRB2, PRICKLE2, PROB1, PROC, PROSER2, PRPF40B, PRPF8, PRR14L, PRR23E, PRR5, PRRX1, PRSS23, PRSS37, PRTN3, PSD4, PSMB2, PSMD11, PSMD13, PTAFR, PTCD2, PTCH2, PTCHD4, PTCRA, PTGIR, PTK2B, PTPA, PTPN21, PTPN22, PTPN9, PTPRD, PTPRE, PTPRH, PTPRM, PTPRQ, PUF60, PYGM, RAB25, RAB40C, RAB41, RAD21L1, RAI14, RAI2, RALGPS2, RANBP3, RBM45, RBM5, RBMS2, RCC2, REG3A, REM2, RERE, RHAG, RIF1, RNF19B, RNF34, RP1L1, RPL10, RPL5, RSPH14, RTL9, RUBCNL, RUNDC3B, RUNX3, RUVBL2, RXRG, RYR2, RYR3, S100A7, S1PR4, SACK1H, SALL4, SBK2, SCML4, SCYL3, SDR9C7, SEMA5B, SEPTIN12, SEPTIN4, SETD1B, SGCG, SGMS1, SHANK1, SHKBP1, SHROOM1, SIAH1, SIGLEC1, SIGLEC10, SIGLEC6, SIPA1L3, SLC17A7, SLC17A9, SLC22A4, SLC24A1, SLC25A47, SLC35G3, SLC44A2, SLC4A1AP, SLC6A18, SLC8A3, SLITRK3, SLTM, SMIM11, SMU1, SMYD3, SND1, SOX11, SP140L, SPAG1, SPAG16, SPATA7, SPATC1, SPECC1, SPEG, SPEN, SPI1, SPIDR, SPIRE1, SPMIP6, SPON2, SPSB4, SPTA1, SPTBN1, SPTBN2, SRCIN1, SRPRB, SRSF4, SSH1, SSTR3, ST3GAL5, STEAP4, STOML2, STT3A, STXBP1, SUPT6H, SVEP1, SWT1, SYCE2, SYNJ2, SYT11, SYT6, TAB1, TAF1, TAGAP, TALDO1, TAS2R8, TASOR, TBATA, TBC1D17, TBC1D25, TBC1D9, TBX15, TBX18, TCF19, TCF7, TENM2, TENT2, TERT, TESPA1, TET3, TEX14, TFAP2B, THNSL2, THSD4, TJP1, TK2, TLE1, TM9SF1, TMC3, TMCC1, TMEM132E, TMEM209, TMEM215, TMEM74B, TMEM88, TNFRSF10A, TNIK, TNK1, TNN, TNP1, TNRC18, TOP1MT, TP53, TPO, TPR, TPRA1, TPRN, TRAPPC12, TRDMT1, TRIM21, TRIM22, TRIM55, TRIM64C, TRIM66, TRIO, TRIOBP, TRIP11, TRPM6, TSHR, TSHZ2, TSPYL2, TSPYL5, TTLL11, TTN, TUBGCP5, TUBGCP6, TXNDC12, U2SURP, UBR1, UGT1A7, UNC13B, USP16, USP28, USP34, USP42, USP51, VCAN, VCL, VPREB1, VPS13B, VPS53, VSIG4, VSIG8, VSTM2B, VSX1, VWF, WDFY4, WDR18, WDR26, WDR81, WDR87, WDR88, WNK2, WNT4, WSCD2, WWC3, XPO6, YPEL1, ZBTB39, ZCCHC14, ZDHHC8, ZFHX4, ZFR, ZFYVE9, ZIC1, ZNF202, ZNF223, ZNF250, ZNF256, ZNF317, ZNF324, ZNF346, ZNF407, ZNF423, ZNF469, ZNF487, ZNF536, ZNF541, ZNF764, ZNF786, ZNF853, ZNHIT2, ZP4, ZSCAN25, ZSCAN31
